Paper: PMC13798052
Source: Rummagene, which extracts columns of genes from supplementary tables. Genes are given as human symbols even where the study used another organism, and not in the table's order.

Column: v1.xml-Table_1-Gene_Symbol
Genes (5): G6PC3, GAPDH, GYS1, HK1, PYGM
